Paper: PMC12808183
Source: Rummagene, which extracts columns of genes from supplementary tables. Genes are given as human symbols even where the study used another organism, and not in the table's order.

Column: 41598_2025_Article_31780.nxml-Table_1-Gene
Genes (5): IGFN1, CYP24A1, CD14, ADGRD2, SHE

Column: 41598_2025_31780_MOESM3_ESM.pdf-0-CIITA
Genes (23): GRB7, EGR3, DDIT4, LIPE, ARSI, LGALS9B, CLDN23, RHPN2, MAFB, LGALS9C, DHRS9, AGFG2, NKPD1, POU3F1, GPCPD1, DUSP1, ID3, CALML3, CLDN4, RNF222, CRYBG2, WNT7B, RFLNA

Column: 41598_2025_31780_MOESM4_ESM.pdf-0-EID3
Genes (20): FOXK1, IRAK2, CDA, TNF, KRT7, KCNS2, HR, NFKBIA, LURAP1L, SPP1, FILIP1L, BIRC3, KPRP, NRIP1, BMP4, HES1, ATF3, CEBPB, HSPA6, SLC46A1

Column: 41598_2025_31780_MOESM5_ESM.pdf-0-AGFG2
Genes (23): DUSP1, GDNF, ID3, POU3F1, EGR3, RHPN2, CRYBG2, MAFB, RNF222, CPA6, ETNK2, SPOCD1, CLDN4, MAB21L4, ELAPOR2, KRT13, DHRS9, SYT8, CALML3, CLDN23, DDIT4, NKPD1, LYPD5

Column: 41598_2025_31780_MOESM6_ESM.pdf-0-KANK4
Genes (48): SULT1E1, ABCG1, PRR9, ENDOU, CXCL11, LY6G6C, SLC38A4, ANGPTL2, KCTD4, KRT1, TREM2, DSG1, MMP10, BPIFC, FLG2, SPRR2E, FAP, HUNK, SERPINB4, SPON2, CXCL14, SLC10A2, SERPINB12, FSTL4, IGF2, AZGP1, NOG, IGFBP5, POSTN, CX3CL1, CYP1B1, RTKN2, SLC26A4, LCE1C, CPA4, ZNF385D, EID3, SPRR2A, AMH, SPRR2D, SERPINB3, LEMD1, CYP1A1, DSC1, FLG, CA10, BBOX1, DNASE1L2

Column: 41598_2025_31780_MOESM6_ESM.pdf-1-AGR2
Genes (50): DUSP8, CDKN1C, ATP12A, APCDD1, GDF15, SCUBE2, SNORC, MEF2C, PAMR1, SMOC1, MX2, ANKRD35, KLRG2, AIF1L, APCDD1L, FAM167A, FZD10, ANG, CFAP57, SCEL, THBS1, STC2, COL13A1, LCE1F, ZNF365, IL36RN, LURAP1L, SEPTIN4, PSORS1C2, ROBO4, ANO1, CFAP69, SERPINB13, NHSL2, PLA2G7, RSAD2, TLR5, PMP22, ULBP1, SPINK5, IFI44L, BMP4, SPRR4, IL2RB, SPINK6, DYNLT4, SLC5A1, S100A8, TMEM45A, TPK1

Column: 41598_2025_31780_MOESM6_ESM.pdf-2-ATF3
Genes (47): ATP6V1C2, DNAH2, VSIG10L, FN1, MUC15, FBLN7, SPMIP8, PLA2G4D, ADAMTS4, MAP6, EPGN, FOXE1, SLC2A12, S100A9, ARNT2, TMEM63C, TMEM132B, GLUL, NEFM, HERC5, MATR3, THBS2, SOCS2, KRT23, CMPK2, MMP2, UCP2, OVGP1, ALOX12B, TSC22D3, MMP9, NXPH4, SLC7A11, TMEM86A, BAMBI, CHST1, REPS2, TLL1, KRT17, DDIT4L, SOX6, CCNJL, KRT10, SYT14, AMIGO2, FILIP1L, PDE1C

Column: 41598_2025_31780_MOESM6_ESM.pdf-3-OLFML2A
Genes (51): APOL3, WNT10A, PRICKLE1, ITGA10, ADM2, TGM2, JPH2, MYLIP, KRT75, MMP19, CDH26, KPRP, LFNG, PTHLH, CXXC5, DUOX2, VNN1, LTB4R, P3H2, MXRA5, L1CAM, KCNAB2, ITGA4, ANKK1, NUAK1, MYH11, THEM5, RHBDL1, LANCL3, CCN2, MYCBPAP, GPRC5C, FZD7, SLC15A3, SLITRK6, TAGLN, NEFL, ZNF239, HSD11B1, TXNIP, HOPX, OSBP2, JUND, DDIT3, CSPG4, CHAC1, ALDH1L2, SEMA3D, MRGPRX3, NOD2, MLPH

Column: 41598_2025_31780_MOESM6_ESM.pdf-4-LINC01630
Genes (53): ANO4, SYNC, TINAGL1, ANKDD1A, ARID3B, HES1, NIBAN1, CXCL2, RYR1, HTRA1, CA2, ALDH3A1, FHOD3, MYLK, LGALS9, PTAFR, CLMN, TRIM6, PLLP, FTH1, MYOM3, FOSL1, SH3PXD2B, CRTC1, C2CD2, SNRK, RCOR2, PPP1R3B, COL1A1, TPM4, HSPG2, CARD11, PITPNC1, DNER, SYT7, TM4SF19, OSR2, GPR68, TNFRSF19, NRIP1, TNS3, TMEM40, TMEM79, CYSTM1, IRF5, CHST11, CHST7, ADM, TMEM158, GPX3, ICAM1, PLEKHG6, PLEKHO2

Column: 41598_2025_31780_MOESM6_ESM.pdf-5-KLK10
Genes (46): CGNL1, BEST1, EHBP1L1, NFKBIA, AKR1C1, ZNF185, OLFML3, DCN, SYTL4, EHD1, MTSS1, IGFBP6, TAS1R3, SHLD1, CTSD, LGR6, ANOS1, ROM1, SOCS1, TSPAN1, BAIAP2L2, IRAK2, PITX1, NDRG4, SLCO2A1, KCP, KCNS2, SLC46A1, CYP4F11, PDZK1IP1, MGAM, DPP4, SEMA4B, PLCD4, SMCO2, MXRA8, KRT34, CLDN11, CAPN12, MYH16, ABCA13, ENOX1, SAXO2, KLK5, ATP6V0E2, HR

Column: 41598_2025_31780_MOESM7_ESM.pdf-0-LORICRIN
Genes (66): PGLYRP3, ANKRD35, SPINK6, CX3CL1, AKR1B10, LY6G6C, FLG2, ALOX12B, DSG1, IL36RN, EPHX3, RTP4, SERPINB12, TGM1, ARG1, ZBTB16, ATP10B, BBOX1, PLA2G4D, CXCL14, SPRR2D, DSC1, SPRR2E, SERPINB4, PLA2G4E, HAL, CPA4, SLC15A1, TPPP3, PGLYRP4, LEMD1, NEBL, KRT1, SPINK5, SPRR4, ATP12A, GPR15LG, SDR9C7, POSTN, MMP10, SBSN, ENDOU, KRTDAP, CALML5, KANK4, RDH12, DNASE1L2, SERPINB3, PRR9, SPRR2A, SCEL, SPON2, BPIFC, S100A8, SPRR1A, TMPRSS11F, CYP1B1, PPP2R2B, IGF2, FLG, ANGPTL2, SULT1E1, EEF1A2, TMEM45B, IGFBP5, ZNF385D

Column: 41598_2025_31780_MOESM7_ESM.pdf-1-FOXN1
Genes (55): CLIC3, CARMIL3, KRT23, TREM2, NCCRP1, GDPD2, AGR2, APCDD1L, GGT6, NOG, KRT78, APCDD1, DGAT2, RSAD2, PLA2G7, ZNF750, KRT6C, DEGS2, CHRNA10, BNIPL, DUSP8, MMP9, IL2RB, KLRG2, CDKN1C, IGFL1, VSIG10L, SLITRK6, SPRR1B, SERPINB13, SCG5, SMPD3, CAMK1D, TNXB, ALDH3B2, ANKRD22, PNPLA7, SMOC1, S100A9, SCNN1B, KRT17, TMEM86A, CA10, ABCG1, UCP2, AIF1L, GNAO1, THBS1, SLC5A1, CYP4F22, TMEM45A, RHCG, ROBO4, H2BC15, FSTL4

Column: 41598_2025_31780_MOESM7_ESM.pdf-2-KRT10
Genes (63): METRNL, FAP, CFAP57, P3H2, ADAMTS4, THBS2, FOXE1, LY6D, IL7R, CXCL11, TAGLN, EPGN, HSD11B1, CYP1A1, LCE1F, MYCBPAP, LCN2, PAMR1, NEFM, WNT10A, TNFRSF18, MX2, USP51, PLA2G3, CNFN, LCE1C, FZD10, LFNG, PPM1L, HOPX, SULT2B1, OSBP2, PSORS1C2, SLC38A4, MLPH, MUC15, SMAD9, SLC2A12, IFI44L, ZNF365, TSC22D3, A2ML1, WNT2B, CMPK2, OVOL1, NECTIN4, ANO1, B3GALT4, CHST1, USH1G, KRT75, GLIPR2, ARL9, FAM167A, ABCA12, AMIGO2, CRABP2, HSPB8, TLL1, SPRR3, RRAD, C2orf66, KRT80

Column: 41598_2025_31780_MOESM7_ESM.pdf-3-BLNK
Genes (62): VGLL1, CSPG4, HAS2, GRHL1, CDH26, BACH2, RORA, PMP22, CLDN1, ODC1, PPP1R3C, SOX6, SLC1A3, SMOC2, PTGER4, OLFML2A, ST6GALNAC5, MRGPRX3, NETO1, CAPNS2, FAXDC2, EML6, KCNAB2, HS3ST3B1, CCNJL, MXRA5, LTB4R, NEFL, MATR3, GLUL, LCE3D, CSTA, NUAK1, EFNA3, NOD2, OASL, TXNIP, SYT14, CRYAB, STC2, SERPINB10, SORT1, ULBP3, OCLN, MAP6, THEM5, TGM2, SPNS2, H2BC21, APOL3, PTHLH, SEMA3D, LGALS7, CXXC5, IL24, LMO7, TMPRSS11D, HERC5, FN1, H2AC6, CCN2, SLC7A11

Column: 41598_2025_31780_MOESM7_ESM.pdf-4-CREB5
Genes (64): MMP2, NUDT18, IGFBP3, JUND, REPS2, RHOF, C2CD2, FAM89B, FOSL1, PLEKHO2, DMTN, MYLIP, TRAF4, NIBAN1, UPK3B, GREB1L, SYNC, CSMD3, CDKN2B, ARID3B, SERPINE1, MYO5C, ANKDD1A, HSH2D, COL1A1, TMEM79, RYR1, PODXL, PITPNC1, DLL1, TMEM158, KITLG, SEC14L1, ITGA10, MXRA8, SH3PXD2B, TGFA, PRICKLE1, LGALS9, ANO4, CYYR1, ACOT11, CARD11, TPM4, CHAC1, CA2, CRTC1, LYPD5, GPX3, PLEKHG6, EPHB2, VIPR1, IDH2, PTAFR, PROSER2, SNRK, SERPINB2, TDRKH, HTRA1, STS, SPTBN5, CFAP46, SYT7, ABHD14A

Column: 41598_2025_31780_MOESM7_ESM.pdf-5-ENSG00000283511
Genes (44): CLMN, SOCS1, MYLK, EHBP1L1, TNS3, FTH1, HSPG2, IGFBP6, NDRG4, CAPN12, ICAM1, OLFML3, KLK10, PLLP, FHOD3, SPATA17, SEMA4B, CTSD, ELAPOR2, CYP4F12, PLCD4, CYP4F11, KRT34, PDZK1IP1, DPP4, CHST11, TINAGL1, CHST7, SYT8, TSPAN1, SAXO2, TRIM6, GPR68, MTSS1, CLDN23, DNER, CPA6, HES7, TMEM40, ROM1, CLDN11, TM4SF19, EHD1, BAIAP2L2

Column: 41598_2025_31780_MOESM7_ESM.pdf-6-ABCA13
Genes (11): ZFP57, KCP, ANOS1, MYH16, ZNF185, GIMAP8, AQP3, KCNK7, SLCO2A1, ENOX1, NOXA1

Column: 41598_2025_31780_MOESM7_ESM.pdf-7-TNFRSF11A
Genes (36): SPOCD1, SARDH, ATP8A1, KLK5, BEST1, SNCB, GDNF, LDLRAD2, ESM1, KRT19, NALCN, RCSD1, BNC2, HRCT1, LGI2, FBXO24, CD226, LGR6, NOTCH4, PARM1, ITGBL1, ETNK2, LNX1, ALOX5, AKR1C1, CYTH4, CIDEA, MELTF, SEC14L6, HSD17B2, CAMP, CA9, ADRA1D, G6PD, KRT15, MCF2

Column: 41598_2025_31780_MOESM8_ESM.pdf-0-FOXK1
Genes (7): GRB7, KLF4, ID1, LGALS9C, BIRC3, SOX7, LIPE

Column: 41598_2025_31780_MOESM9_ESM.pdf-0-LORICRIN
Genes (49): GPR15LG, ZNF750, GNAO1, ARG1, HAL, CHRNA10, H2BC15, KRT6C, ANKRD22, SCNN1B, DEGS2, NEBL, RHCG, PNPLA7, EEF1A2, ALDH3B2, KRT78, AKR1B10, FOXN1, KRTDAP, ATP10B, BNIPL, TPPP3, EPHX3, PPP2R2B, PGLYRP4, SMPD3, ZBTB16, DGAT2, SCG5, SPRR1A, CALML5, SLC15A1, RTP4, SBSN, TGM1, CYP4F22, SDR9C7, TMEM45B, CAMK1D, SPRR1B, PGLYRP3, TMPRSS11F, RDH12, IGFL1, GDPD2, GGT6, CARMIL3, PLA2G4E

Column: 41598_2025_31780_MOESM10_ESM.pdf-0-AZGP1
Genes (49): DDIT4L, AMH, TMEM63C, GDF15, SEPTIN4, RTKN2, ADM2, DYNLT4, SNORC, SLC10A2, KCTD4, ITGA4, NXPH4, RHBDL1, COL13A1, SPMIP8, JPH2, NHSL2, ULBP1, TLR5, SLC26A4, ARNT2, ATP6V1C2, FZD7, MEF2C, SCUBE2, SOCS2, FBLN7, DUOX2, ALDH1L2, ANG, VNN1, OVGP1, BAMBI, PDE1C, MMP19, HUNK, ZNF239, TMEM132B, L1CAM, DNAH2, DDIT3, SLC15A3, TPK1, MYH11, GPRC5C, ANKK1, LANCL3, CFAP69
